Paper: PMC7925491
Source: Rummagene, which extracts columns of genes from supplementary tables. Genes are given as human symbols even where the study used another organism, and not in the table's order.

Column: 281_2020_Article_826.nxml--Genetic_defect
Caption: In the sections that follow, and summarised in Fig. **1**  Genetic associations of inborn errors of thymic stromal cells. References are cited within the main textDel22q11.2TBX1TBX2Del10p13-14CHD7(?SEMA3E)Del2p11.2FOXN1CHADPAX1EXTL3AIREAD
Genes (7): AIRE CHAD EXTL3 FOXN1 PAX1 TBX1 TBX2
